Paper: PMC3281757
Source: Rummagene, which extracts columns of genes from supplementary tables. Genes are given as human symbols even where the study used another organism, and not in the table's order.

Column: v1.xml-Table_1-HumanHomolog
Genes (11): ADSS1, FBXL2, MAP2K4, PICALM, POMT2, PPP2R5C, RABGEF1, SH3KBP1, SNX8, SYNJ1, XRN1
